Paper: PMC7296022
Gene lists read by software from the paper's tables and supplementary files (Rummagene). Names were converted to human gene symbols, whatever the organism studied; row order is not kept.

Column: 41598_2020_Article_66573.nxml--TF_Gene
Caption: We analyze the functional properties of high NMC (and low degree central) tier **2**  Functional properties of high motif central nodes in human TRNAESR1HIF1AFOSHDAC1BRCA1EGR1STAT1GATA1RB1GATA3
Genes (10): BRCA1 EGR1 ESR1 FOS GATA1 GATA3 HDAC1 HIF1A RB1 STAT1
